Paper: PMC11876694
Gene lists read by software from the paper's tables and supplementary files (Rummagene). Names were converted to human gene symbols, whatever the organism studied; row order is not kept.

Column: 41598_2025_89884_MOESM1_ESM.docx-0-Gene_name
Genes (15): ACTN1 AKT1 BAX BCL2 CCNA1 GAPDH MMP13 MMP2 MMP3 PHOX2B PTGS2 RAC1 TOP1 TP53 VEGFA
